Paper: PMC11396299
Gene lists read by software from the paper's tables and supplementary files (Rummagene). Names were converted to human gene symbols, whatever the organism studied; row order is not kept.

Column: ijms-25-09745.nxml-Table_4-Trait
Genes (15): ATG2A BATF2 CALCOCO2 CDCA2 CDCA5 CERK GRAMD4 IGF2BP1 KDM7A NR3C2 POMGNT2 SLITRK1 SNF8 TBC1D22A TM7SF2
